Gene lists read by software from the paper's tables and supplementary files (Rummagene). Names were converted to human gene symbols, whatever the organism studied; row order is not kept.

Genes (5): FABP2 FABP6 IL36R IL6 REN
Column: 40364_2025_776_MOESM2_ESM.pdf-1-30_min

Genes (5): AMBP FST IL6 PTX3 TNFRSF10B
Column: 40364_2025_776_MOESM2_ESM.pdf-1-240

Genes (16): AGRP AMBP CD40LG CD84 CTRC FGF21 FGF23 FST IL16 LEP LGALS9 LPL REN SLAMF7 SPON2 SRC
Column: 40364_2025_776_MOESM5_ESM.xlsx-Table_S4A-Unnamed_1; 40364_2025_776_MOESM8_ESM.xlsx-Table_S1A-Unnamed_1

Genes (29): ACE2 AMBP BOC CD4 CTRC DCN F3 FGF21 FST GDF2 GH1 HAVCR1 HMOX1 IL18 IL27 IL36R KITLG LEP LPL MERTK PAPPA PDCD1LG2 REN SLAMF7 TEK THBD TNFRSF10B TNFRSF13B VEGFD
Column: 40364_2025_776_MOESM5_ESM.xlsx-Table_S4B-Unnamed_1; 40364_2025_776_MOESM8_ESM.xlsx-Table_S1B-Unnamed_1

Genes (45): ACE2 AGRP AMBP BMP6 BOC CD4 CEACAM8 CXCL1 DCN FABP2 FABP6 FCGR2B GH1 HAVCR1 HMOX1 IDUA IL16 IL36R IL4R IL6 KITLG MARCO MMP7 OSCAR PAPPA PDCD1LG2 PGF PIGR PRELP PRSS27 PRSS8 PTX3 REN SELPLG SLAMF7 SOD2 TEK THBD THBS2 THPO TNFRSF10B TNFRSF11A TNFRSF13B VEGFD VSIG2
Column: 40364_2025_776_MOESM6_ESM.xlsx-Table_S2A-Unnamed_1

Genes (18): BOC CBLIF CD4 FABP2 FABP6 GH1 IL16 IL6 LPL MMP7 PRELP REN SERPINA12 SLAMF7 THBD TNFRSF11A TNFRSF13B VSIG2
Column: 40364_2025_776_MOESM6_ESM.xlsx-Table_S2B-Unnamed_1; 40364_2025_776_MOESM8_ESM.xlsx-Table_S2B-Unnamed_1

Genes (13): CD4 FABP2 FABP6 FGF21 GH1 IL16 IL36R IL6 REN SERPINA12 TNFRSF10B TNFRSF11A TNFRSF13B
Column: 40364_2025_776_MOESM7_ESM.xlsx-Table_S3A-Unnamed_3; 40364_2025_776_MOESM8_ESM.xlsx-Table_S3A-Unnamed_3

Genes (14): ADM CTRC CXCL1 FABP2 FABP6 FGF21 GH1 IL16 IL1RN IL6 REN SELPLG SERPINA12 TNFRSF10B
Column: 40364_2025_776_MOESM7_ESM.xlsx-Table_S3B-Unnamed_3; 40364_2025_776_MOESM8_ESM.xlsx-Table_S3B-Unnamed_3

Genes (16): ADM AMBP CEACAM8 CXCL1 FGF21 GH1 IKBKG IL16 IL1RN IL36R IL6 OLR1 PTX3 REN STK4 TNFRSF10B
Column: 40364_2025_776_MOESM7_ESM.xlsx-Table_S3C-Unnamed_3; 40364_2025_776_MOESM8_ESM.xlsx-Table_S3C-Unnamed_3

Genes (17): AGER AMBP CEACAM8 CTRC FABP6 FGF21 FST IKBKG IL16 IL6 LPL OLR1 PGF PTX3 SERPINA12 SPON2 TNFRSF10B
Column: 40364_2025_776_MOESM7_ESM.xlsx-Table_S3D-Unnamed_3; 40364_2025_776_MOESM8_ESM.xlsx-Table_S3D-Unnamed_3

Genes (46): ACE2 AGRP AMBP BMP6 BOC CD4 CEACAM8 CXCL1 DCN FABP2 FABP6 FCGR2B GH1 HAVCR1 HMOX1 IDUA IL16 IL36R IL4R IL6 KITLG MARCO MMP7 OSCAR PAPPA PDCD1LG2 PGF PIGR PRELP PRSS27 PRSS8 PTX3 REN SELPLG SLAMF7 SOD2 TEK THBD THBS2 THPO TNFRSF10A TNFRSF10B TNFRSF11A TNFRSF13B VEGFD VSIG2
Column: 40364_2025_776_MOESM8_ESM.xlsx-Table_S2A-Unnamed_1

Genes (25): ADM CCL17 CD4 CD40LG CD84 FGF21 FST HAO1 HMOX1 IL18 IL1RN IL27 LGALS9 LPL OLR1 OSCAR PAPPA PGF PRSS8 REN SORT1 SRC STK4 THBS2 XCL1
Column: 40364_2025_776_MOESM8_ESM.xlsx-Table_S4A-Unnamed_1

Paper: PMC12038921
